Source: Rummagene, which extracts columns of genes from supplementary tables. Genes are given as human symbols even where the study used another organism, and not in the table's order.

Genes (2041): VDAC1, RPS25, NABP1, HLA-DQA1, ATP1B1, LRMDA, CTSB, BLVRA, RIOK3, FYN, NRP1, CRYBG1, SCAF11, LRBA, BCL3, CCDC50, SARAF, NDUFAF6, MAP1LC3B, DYNC1I2, ITGB2, ZNF106, KIAA0930, HSPD1, SNRNP70, RAD21, LMBRD1, SSR3, NDUFA1, PDE4B, PYCARD, RRAS2, AAGAB, GUSB, SLC7A7, PRDM2, SELENOW, PCIF1, DYSF, NAGK, TNRC6C, DDX17, SERP1, ZNF148, CRISP3, ITSN1, RNF181, GOLGA4, ARHGAP24, BCAT1, ARRB1, CNOT2, KLHL2, MPEG1, CEBPB, SMG1, APEX1, ATL2, ZNF429, IL1R1, NOP53, SLC8A1, HIPK1, STMN1, CD55, CPEB2, SRPK2, STAT3, FPR2, JUND, C1GALT1, DDAH2, SF1, PSMA3, GOLGA7, HBA2, MED14, KMT5B, PIAS1, CHURC1, HNRNPA1, PPP6R3, CCND3, LYST, LGALS9, MT1F, RPL37A, CHD4, H3-3A, MT1X, CSGALNACT2, RAB21, MAFB, BCL6, IVNS1ABP, SCD, CDA, ATP5MC3, CTSS, PJA2, CD84, ZNF652, CD99, SESN2, B4GALT5, CD86, CUL4A, MAPKAPK2, SELENOK, PCMTD1, FAM107B, ACAP2, PKN1, IP6K1, ZNF385A, SYNJ1, SNTB1, NGLY1, TMEM14C, RAB10, COX6C, RNF111, ATP5MC1, IFI44, PTPN22, DRAP1, TNFSF13B, PSME4, RAB43, PREX1, FOS, PSMB4, BBX, CD24, TUBB6, CDC42, SNX8, TRAF3, CCT6A, ZFP36L1, RCOR3, ZNF506, MXI1, RFLNB, VPS29, MT-CO3, NAA38, VSIR, ANKH, ARID5B, PPIA, PIM2, DEFA3, QPCT, RAPGEF6, NDUFA2, FAM53C, CHD1, LCN2, SEPTIN7, RUFY3, KDM1B, YBX1, RNF145, ZDHHC20, PAM, KDM4B, YBX3, SH3KBP1, AFTPH, BAG1, RNF24, IPO7, LAIR1, GSTP1, NUMB, RAB5C, ATRN, PCBP3, PDGFC, ELF1, BLOC1S1, ELL, SKAP1, COX6B1, SMYD3, NDUFB9, LAMTOR5, SIPA1L1, MYO1E, TMED10, CDKN1A, UTY, CD14, MIA2, FXYD5, SH3BGRL3, PTPRM, TRAF3IP3, DSTN, R3HDM4, HSBP1, TBC1D23, PSMD8, SYNE2, PSMA5, CTDNEP1, TPP1, CD83, IL1B, SEM1, HSH2D, SLBP, TMEM179B, CKAP4, COXFA4, CD63, FCAR, SLC30A1, NBDY, ARHGAP21, TTC14, EVI2B, PATL1, APOBEC3A, IFITM1, CPM, DENND6A, RIPOR2, RNF19B, CYB5R4, KDM2A, ATOSA, CHST15, TUBA1A, FLNA, HADHA, NDUFA6, ADD3, PSMB8, KDM3A, ACBD3, IL1RAP, SIAH1, SLC27A4, MBP, NBN, PROK2, C1orf54, PPIB, PPP1R10, PSMB3, C1QB, CIAO2B, CYP4F3, ZC3H7A, SLC7A5, SOS1, KRAS, PTPMT1, CMSS1, CTNNA1, RB1CC1, TSG101, IL1R2, ARID2, COX4I1, ATP5MC2, FOXO3, MRC1, RHOH, RSL1D1, TBL1XR1, ZCCHC2, EIF4A1, XPO6, ZNF644, RPS23, ADORA2A, SIK2, BBLN, DST, RPL27A, CD300E, SP100, IGF2R, TANK, SYNE1, PAN3, ESYT2, DOCK8, MTMR6, EEA1, NME2, GABPB1, RGS2, DDX39A, LAMTOR2, MRPL41, NFKBIZ, DENND5A, SLC9A8, SNRPD1, IDS, RPL35A, CD81, WWP1, C2, SULF2, AP1G1, HELZ, CTNNB1, S100A12, CST3, IDH1, LPGAT1, CSF3R, RNF138, FOXO1, OSBPL10, ATP5F1A, DUSP2, ZNF281, ARGLU1, PIK3R5, RAB27A, ANKS1A, PAFAH1B2, S100A8, AIG1, XRN2, RPS2, FCGRT, PIGA, UXT, KDM7A, VAMP8, PCBP2, WDR33, ZNHIT1, MGAT1, SEC14L1, GPR160, TRIM14, RPS12, DENND3, ATP2B1, HMOX1, BZW1, CCDC93, TIMP1, SSR4, PRKCH, UQCRC2, SLC16A3, CLINT1, DDX6, RORA, RPGR, PPARG, CAPN2, CSRNP1, FKBP15, NEK7, HERC3, FOXP1, SEC11A, DBI, ANKRD10, ATF4, SAMHD1, CAPG, NBEAL1, VPS37B, YWHAQ, H2AC6, PTPRE, SMARCC1, MED13, ANKRD11, C1orf56, CD82, ARPC5, CFD, VPS28, ETV3, RASGRP1, NAA20, SPTBN1, IFI30, ABHD17C, CLEC4D, RPL7, KCNQ5, MACF1, HLA-DRA, STARD13, TECPR2, TFDP1, CREB1, LUC7L2, RPL24, EEF1A1, RPL7A, HLA-DRB1, CD247, IRF2BP2, SECISBP2L, PFDN5, TOMM5, LSP1, CDC37, YAF2, SIK3, RPS8, LCP2, CHIC2, RPS9, UBALD2, DDX60, RUBCNL, B4GALT1, TAB2, ZFP36, MAPK14, TNRC6B, UBC, TRIM33, ATP5PD, PLIN2, REL, CFL1, SRC, CXCL8, SLC2A3, BTBD9, CCNT2, NDUFC2, FPR3, STK4, JMJD1C, TMCC3, GLRX, DOCK5, MAX, OSBPL9, SRSF11, RBM23, WDR26, HMGN3, RBL2, HM13, GATAD2B, FCER1G, CCT8, DNAJB1, MAST3, PNPT1, FKBP5, HERC5, ASAP1, BRI3, RPS16, DECR1, FOLR3, MXD1, DPYSL2, HLA-DQA2, APOC1, USP9Y, FRYL, KMT2E, VCPKMT, TNS3, RALGAPA1, RPL9, HEXA, PTK2B, DNAJC5, CASP8, COX7A2, CDC42SE1, COX7C, PHACTR1, ALKBH7, IKZF1, NAP1L4, CYP27A1, PIK3CA, NT5C3A, PDK3, PNP, ADIPOR1, UBE2R2, ZFC3H1, TLE4, RER1, KPNA1, RPS18, ZNF292, HNRNPAB, RNF38, NDUFB8, PLEKHA2, RRBP1, RNF19A, SGMS2, NCK2, CTBS, UBL5, RPS15A, ANP32B, GSTO1, IFIT1, USP25, ABCG1, ABRACL, BAX, OAS2, ARHGAP18, LRPAP1, TDRD7, ADAP2, ARF4, PDE4D, PNISR, ANXA11, CRLF3, LIMK2, AGTPBP1, UBA52, NPM1, CCNG2, RNASE1, STRN3, BMAL1, SEMA4D, PLXNC1, FYB1, PITPNA, UBB, PRDX1, INPP5D, ANKRD44, NAAA, M6PR, MT-ND3, SNX2, HSPB1, SAMSN1, TXNIP, PTBP3, MAP3K5, ZFAND3, MPP1, MNDA, RPS17, KLHL28, TAF10, CCNI, ETF1, ACAA1, SLC25A5, PGLS, KDM5B, GLS, PDE7A, TRMT112, AGAP3, RNF13, GBP1, BID, SDS, NEU1, UIMC1, POU2F1, SSBP2, SMDT1, NUCLEOLIN, CHD7, RPS4X, COP1, TMEM131L, PHF12, PPM1B, HLA-DPA1, COPE, FMN1, BTF3, P2RX1, TNFRSF1B, HSPA1A, CD52, NDUFS8, EPB41L3, SLC45A4, S100A9, NUCB1, LRP1, PELI2, RNF10, WIPF1, KANSL1, ADAM8, RPLP0, MGLL, S100P, IFITM2, WAC, RPSA, KDELR1, LMTK2, RACK1, DPP7, SAMD4A, EIF4E3, YTHDC1, LMNA, PSME2, PALS1, JDP2, PADI4, ST6GALNAC3, ACSM3, CBLB, TMEM123, YWHAZ, ARIH1, ATP5F1B, CDK12, RAP2B, SH2B3, ITM2B, PARP4, PSMD4, RGS10, LGALS3, IRS2, WTAP, EEF1G, SDF2L1, CTDSPL2, ATP5MK, CALHM6, CALU, LGALS1, PSMA7, MAD1L1, COLGALT1, ZNF100, COMMD1, ST3GAL5, RPL14, LCOR, VNN2, CCT3, IPMK, DDX5, PTPN1, B3GNT5, COX5B, UPF2, PPP4R3B, ELF2, MEGF9, CDC14A, BCAP31, VAV3, PLAU, LDHB, STIM1, ST6GAL1, RBM39, RPL36A, SLC25A37, PHC2, CNOT6L, COMT, PLD3, RAP1GAP2, PHF20L1, MYH9, CLTA, BIRC6, CD164, DHX34, SLA, NPEPPS, OGA, H1-10, KAT6B, PSAP, BOD1L1, KLF6, ATP6AP2, BAZ2A, AFF3, IKZF3, RPL32, WDR83OS, CCL18, REEP5, ANK3, ERP29, SNX6, ETS2, KDM6A, PPP1R15A, WDR48, VAV2, PHF3, RPL29, ARF3, TYMP, CREG1, KCNMA1, ATAD2, DEFA4, TRAPPC1, ITGAV, IFIH1, PPP1R12A, BIRC3, ABHD5, CCDC6, CBL, PLCL2, MBOAT2, OAZ1, TPRG1, RPS11, SMCHD1, EIF5A, PNKD, OSTC, HIVEP2, MFN1, ATP5MF, CLEC2D, STK38, BRD4, GALC, TUBA1B, SKI, HBA1, OXSR1, SAMD4B, ATP5PO, PPP1R16B, TMEM219, DAD1, EIF4A3, CCL5, SASH1, PPM1G, CAPZA1, PDCD4, NUB1, FRMD4A, PRRC2C, UGCG, PTMS, COL19A1, RNH1, SCLT1, CALCOCO2, DYRK1A, ITGAX, AIF1, HCST, CD74, MT-ATP6, USP47, ZCCHC7, MGST2, KBTBD2, FBP1, FUCA2, DYNC1H1, KIAA0232, ATRAID, CARD19, SLC25A6, CHD2, TMF1, ARL6IP4, ATP11B, PDXK, PPCDC, CD59, RALGAPA2, PSD3, TAF1, PARP9, ARPC3, YWHAH, CHCHD10, ARID4A, RPS6, NT5C2, C1QC, ANO6, ACP5, OSGIN2, GYPC, CD68, PRKCB, BST2, ARMH3, UBE2D3, ADAM19, STX4, ALDH2, DGUOK, LILRB4, RGCC, MARCO, OOEP, MAPKAP1, RPS24, SP3, KLF2, ATP8A1, POLR2L, RPS6KC1, SORL1, UBE2B, PARP8, OSBPL2, MITF, ELOC, RPL26, PLPP3, USPL1, PILRA, UBXN2B, GADD45GIP1, UBAC2, SRGAP1, FUBP1, RPL38, ELL2, KDELR2, PPP1R14B, TMEM154, SULT1A1, ABHD13, DENND4A, NIBAN1, RFX3, EP300, TUBGCP2, ATP8B4, SINHCAF, GNG7, YTHDF3, TNKS, GLIPR2, RIT1, ARL5B, TBL1X, RASA2, NCOA3, RPS19, NDUFB4, PUM2, ARHGAP10, NCEH1, PSEN1, RPL11, CCDC186, DDOST, ARFGEF1, TLE3, RNGTT, SUB1, ANXA3, ZNF708, RASAL2, PBRM1, SMCO4, COX6A1, EDF1, NHSL1, TYROBP, MAPK1IP1L, KDM5A, RP2, GSAP, PLCG2, GADD45B, JUN, AGO3, ARL4A, CLTB, HNRNPK, MPO, PPP1CB, PARP14, LONRF1, IRAK2, G3BP1, METAP2, IFI27, AKT3, ZNF254, CMTM6, DNAAF9, GABARAPL1, FAR1, ASH1L, NCOA4, TM9SF3, TAPT1, ELOVL5, BLTP1, ATP5MG, IFITM3, COX14, ARID4B, BASP1, MAT2A, ATP6V0C, RPL35, VMA21, ZC3HAV1, SOD2, UBQLN1, TENT4B, TOMM7, DYNLL1, CREB5, RNF149, AGPS, ETFB, TMED9, RAB1A, SH3BP2, JMJD6, TMEM176B, ZFP36L2, ERGIC1, SLC16A10, FAU, AZIN1, TMEM167B, UVRAG, PABPN1, MCTP2, LTF, MT1E, ZEB1, DOK2, YWHAB, KLF10, HIGD2A, MRPL51, CTSH, POR, MGST1, SVIL, EPB41L2, RPS6KA3, SOS2, EIF2AK3, STAT5B, IGSF6, TREM1, ADNP, HECA, SERF2, ZNF394, ATG2A, PPP1CA, PIK3CG, EIF2S2, UBXN1, MSR1, SLC25A51, VSIG4, CALM2, PLEKHO1, RNASET2, SNX25, RNF11, ZMYM2, PTAFR, APOE, MGST3, AHNAK, CSNK1D, CFLAR, ATXN7, CYB5A, NDUFAB1, AGPAT3, CAMK1D, IDI1, TUBA4A, PELI1, CDADC1, FDX1, TBC1D8, CTDP1, CCL8, RGS18, NEDD8, RNF7, RESF1, ZHX2, IFIT5, SEC61B, CMIP, SLC25A3, RPS3, GPBP1L1, MCOLN1, EIF3K, TRIM22, HMGB1, FAS, SDHB, PRR13, ANKRD33B, FNIP2, PEAK1, PER1, ECE1, SYTL3, FMNL2, ATP5F1C, SRP14, ANKRD28, EZR, SYNGR2, HERC1, NDRG1, RPS28, HLA-DPB1, IL18RAP, CUX1, N4BP1, VCPIP1, RETN, ITPR1, PPP1R2, NASP, PSMA4, ZNF331, STRBP, ALDH1A2, HEBP1, HMGB2, PABPC4, CCDC85B, AURKAIP1, PCBP1, PLA2G7, GAB2, AP2A2, RBFOX2, PPP3CA, KAT2B, PDE3B, PSMB1, GPX4, PID1, RNF213, POLE4, COX5A, CALR, EEF2, RPS10, CCNL1, SERBP1, ATF7IP, MYOF, PHF21A, ANXA4, ARG1, SQSTM1, PPP2R5E, AP1B1, TKT, EPS15, NDEL1, TGFBI, CYTH1, XRN1, SSBP1, PGS1, UBE2D2, AZU1, KLF12, VAMP2, RPS14, CYLD, ITGA4, PFKFB2, CDC42EP3, SPRED1, ARHGAP15, MVD, EID1, RAB5B, ARRB2, SDCBP, SUCO, ZBTB20, CDKAL1, NDUFB5, CEMIP2, GCC2, STAG2, HIPK2, G0S2, ZBTB18, GAPDH, P2RX4, COX8A, SP110, MRPS21, RABAC1, DCTN3, HINT1, MT-ND2, ASCC1, LYN, SLC7A8, SLC38A1, VIM, PRDX3, LTAP1, RPS20, DIAPH1, AHR, KCTD20, TNFAIP3, GLUD1, BTG1, NDUFB10, NUP58, LPCAT1, NCOA1, CYFIP2, TBC1D15, OSBPL1A, PMAIP1, CD36, RPL19, ZNF706, EPS15L1, UBR4, TSPO, LMBR1, CLEC12A, A2M, TMEM14B, NIN, P2RY8, HNRNPH1, FNIP1, CPD, SLC49A4, WWP2, BCAR3, MMP9, FAM8A1, RPS27L, PPP2R5C, CCR1, ATAD2B, TAX1BP1, ICAM1, PLAAT3, ATOX1, TOR1AIP1, TDP2, PIKFYVE, RPL41, MPZL3, AP2M1, OSBPL8, KIF13A, MECP2, LMAN2, CNOT1, IFRD1, TFEC, TOB1, XPR1, PACS1, PTPRC, BNIP3L, IGF1R, CCDC88A, PTP4A2, CYFIP1, STAG1, EEIG2, PTBP2, NUPR1, CTNND1, CAMP, MT-CO2, VMP1, IFIT2, RASGEF1B, ABHD12, HAVCR2, PHPT1, SNF8, CTSZ, ALCAM, MRPS18C, EIF4E2, KCTD9, TBC1D9, CIB1, TLN1, RPL4, SPAG9, PPP1R18, PPM1L, FLOT1, SLC15A3, NDUFB11, JAZF1, BANK1, KAT6A, HBP1, GCHFR, RAN, TRA2A, PNPLA8, HEXB, ULK1, SCML1, TRMO, TRIB1, RILPL2, RPLP2, PPM1A, ZBTB10, CPEB4, MAP3K8, CCNH, RANBP2, MZT2B, NOL7, ME2, YTHDF2, IL13RA1, SERINC3, LAMTOR4, BCLAF1, EXOC6B, NCF1, RABGEF1, TMEM71, LYZ, AXL, ADGRG3, MBNL1, CCL4, RAB11A, ANXA5, STXBP5, NIPBL, PSMA2, CTSA, ARK2N, RBM38, RASSF2, SPATA13, DDX60L, PPP4R2, NPC1, SCARB2, UPP1, MT2A, NOP10, CTSC, SBNO1, G3BP2, ANKRD12, AREG, UBR5, STXBP3, MLEC, TPI1, PDCD6, TG, GPBP1, TIAM1, POLR2E, RPLP1, SEMA4A, GNA13, R3HCC1L, DDIT4, RPL6, CNTLN, RPS15, MBNL2, CAPNS1, ETV5, PHC3, PRDX5, ATP5F1D, BIRC2, FAM20C, SDHD, COPZ1, SLC39A11, HYCC2, FRMD4B, BANF1, CCL3, USP3, CYTIP, TNKS2, MKNK2, ATP6V0D1, TMSB10, STX3, NQO2, ELANE, CASK, TMX1, FABP4, SPOPL, ALOX5AP, DYNLRB1, PLEK, RYBP, GPCPD1, IKZF5, UBE2V1, PDIA3, JAK1, RNASEK, RPTOR, TNFAIP6, POLR2K, ANKRD13A, RPS7, MICOS10, SIGLEC5, LGMN, C1orf162, TRIP12, KCNJ15, EBF1, ARPC1B, PICALM, ARPP19, SAT1, GNAS, FCHSD2, PRNP, PSMA6, SSB, LGALS2, RPS19BP1, RPL27, ID2, PPDPF, ITCH, FBXW7, TBCB, UBP1, RAPH1, TMSB4X, CLK1, ITPK1, CLIC1, RIN2, TENT2, TRAPPC5, EIF3F, ADAM28, AGO2, RELL1, GADD45G, SGK1, ECHS1, MS4A4A, RPL23A, PHIP, SIN3A, UQCR10, EPB41, OSER1, MIF, C19orf53, FBXO34, SLC9A9, TOMM6, RPL18A, COX17, CTSD, PDK4, GSN, UBR2, EAPP, ELOB, PAFAH1B1, STK24, TMEM117, RNMT, DOCK4, SELENOH, CXCR4, CORO1B, NR6A1, DDX39B, IBTK, MDH2, CPVL, CHCHD2, RASSF3, ANAPC11, MIER1, NUP153, DDX46, PFKFB3, TMEM41B, VDAC2, PSMC5, CXCL12, HLA-DMA, IFI44L, NANS, RBM33, CHLSN, NDUFS6, UCP2, FAM204A, LRRK2, UHRF2, RAP2C, NXT1, DGKD, RAB32, ZDHHC18, HES4, RAP1A, CPNE8, ARID1B, ZFHX3, PLAAT4, MDM4, HNRNPUL1, RPL13, SMURF1, IL18R1, SLCO2B1, MT-ND5, GNPDA1, CYBB, AUTS2, PRELID1, SOAT1, RICTOR, ADA2, TBCA, RPL28, SKIL, LSM14A, SNX24, KLF4, PLIN3, VPS13B, PITPNC1, GNB1, PPP3R1, CMTM2, POLR2A, ACTG1, RPL10A, PSMB9, HLA-DRB5, TERF2IP, POLB, LIMD2, VTI1B, NEK6, TLK1, UBXN4, SYNCRIP, LSM7, GAS7, CSF2RA, CD44, ATP6V0B, TGFBR1, ST13, RSF1, STK17A, VEGFA, UBE2J1, FTL, RAB30, PLEKHG1, PDZD8, SLC25A33, CNDP2, EMILIN2, IRAK3, NDUFB2, RAF1, UBE2L3, FBXO33, GLA, LEMD3, AP2S1, MKLN1, RPL17, FRY, ENO1, VAMP5, ME1, RPL36, MX2, TLK2, SRGN, RFFL, AHCTF1, SNRPD2, TRAK1, VPS8, HLA-A, MS4A6A, MAP4K4, JARID2, FNBP1, SLC8B1, TGFBR2, TSEN34, BCAS3, ALDH1A1, ABI1, CSF1R, MYO9A, FTH1, EIF4EBP1, NFKBIA, LEPROTL1, TLE1, SRP72, CHST11, PBX4, UQCRB, NAMPT, CD72, TOP2B, GNLY, RAB11FIP1, EPAS1, PTMA, RNF103, BAZ1A, CFP, EEF1B2, REPS2, HLA-DQB1, PKM, SHOC2, PTPN12, RPN2, NDUFA12, MT-CO1, DUSP1, CACUL1, POLD4, MBOAT7, NDUFS4, NDUFAF8, ANP32A, GBE1, YPEL5, TXNDC17, RAC2, DACH1, MAP2K4, FOXN3, HSP90AA1, KMO, BCL2, NDE1, LCP1, UQCR11, PGAM1, SDC2, IL18, ARRDC3, ALPK1, CLEC4E, LAMTOR1, SSH2, STAT4, ISG15, TPST1, GSTK1, IFNGR2, EPHB1, CRTAP, LITAF, COPA, SMAP2, LPAR6, PRKCE, TPT1, TMT1A, SCAF8, RNF144B, HBB, LY86, FBXL5, MSL2, LSM4, CLASP1, MED4, RTN3, AGFG1, TP53INP1, STX8, SLC25A24, MS4A1, PHF20, LDLRAD4, RPL15, PLEKHF2, HLA-DMB, SNRK, MORF4L2, LILRB5, EML4, CTSL, FGD3, GPR137B, ACSL1, MT-CYB, PSMB6, LRRC75A, PHB2, WSB1, DRAM2, HIF1A, CREBBP, ANKHD1, CRYL1, PEPD, HMGXB3, NFIL3, DOCK2, TUBA1C, ANXA2, EIF2AK4, MESD, GMCL1, ACTR3, YPEL3, RPL30, TSNAX, TFG, GRK5, ABR, CD300LF, RABGAP1L, CALM3, OGT, AKR1B1, CD9, C3AR1, RPS13, FNDC3B, C5AR1, GAK, GPRIN3, PLSCR1, RUBCN, S100A10, ATP2A3, BRK1, NDUFA11, ANTXR2, SDCCAG8, TRA2B, SLC15A4, CDK17, TXN, PKN2, IL2RG, IFIT3, CD37, SSR2, IQSEC1, LAMP1, DAP3, NSA2, EVI5, COTL1, RPL18, ZMIZ1, RSU1, SNRPD3, ABHD2, USF2, CDK19, TSPAN4, FBXW11, SND1, OSM, PIK3IP1, IL4R, DUSP6, MAP2K3, FGD4, BRD2, DENND4C, SLC38A6, S100A6, NACA, MYL6, TET2, TIMM13, LIPA, NCOA2, PAIP2, RSAD2, CHMP4A, ATP5PF, CXCL2, NDUFB7, DUSP10, SRI, NHERF1, OST4, DAZAP2, CREBRF, CD163, FGL2, ACOT13, PFN1, TTC7B, EEF1D, ARB2A, KLHL24, FCGR3A, MDH1, CCT5, SP140, GCA, PTEN, SETD2, STEAP1B, PA2G4, HSP90AB1, CARD11, BACH2, PI4K2A, CXCR2, ADRM1, HSP90B1, NPC2, RPL3, EPSTI1, TOP1, TUBB4B, EMB, CBX4, BCAS2, SH3TC1, CELF2, MGAT5, GPNMB, SLC25A13, KMT2C, ASAH1, ADAR, TUT7, PSMD2, FCHO2, HNMT, MRPL20, SELL, HNRNPH3, CYBA, SPI1, SLC31A2, MS4A7, AGO4, FIS1, CD69, USP9X, NDUFS7, KRTCAP2, GLCCI1, QKI, MTMR3, H3-3B, HSPE1, NDUFS5, ZNF407, ATP1A1, DAB2, PRDX6, DHX40, BRAF, MAP3K1, MYDGF, PSMD9, TAGAP, TLR2, ARID3A, TRABD, LEPROT, RPL8, SMAD4, RPL5, CAMKK2, MARCKS, KCTD12, MRPL54, SREBF2, RPL13A, TMBIM6, PTPRJ, CCSER2, ITPRIP, FABP5, ZFAND5, HPCAL1, REX1BD, SPIRE1, RPN1, COPS9, S100A11, CUTA, AFF4, SLC6A6, IFNGR1, BRWD3, MICU2, COX7B, SNX18, SFSWAP, MERTK, APLP2, ZNF493, SLCO3A1, SLC1A3, FAM91A1, GTF2I, TC2N, SNRPC, JTB, SAP18, GCLC, MCL1, FOSL2, RPL37, ETS1, RANBP9, SLC3A2, SERPINB6, TUT4, SYAP1, BLVRB, KCMF1, NFXL1, RPL36AL, MED13L, EIF1, PARK7, ETFA, NEDD9, SHTN1, SLC12A6, CDK14, PPP2R2A, EIF1AY, CDKN2D, SMAD3, EIF4G3, SMC4, NFAT5, CREM, TRIM38, TRIM44, SPATS2L, SLMAP, MKRN1, ZFAND6, RPS27A, RPS5, H2AJ, PSMB10, MME, ABL1, RBM26, FUCA1, TES, CCL2, CACYBP, CYRIA, SRPK1, PSMD7, CAMSAP1, SCAND1, STK17B, SRSF10, ATP5PB, C9orf72, INPP5A, FAM168B, NF1, SMIM7, PTGS2, FPR1, MAP4K3, TSC22D3, AQP9, HSPA8, ATP6V1F, GNG2, RLF, MT1G, ATF3, IL15, MSI2, RAP1B, ROCK1, EIF3G, UQCRH, PEBP1, HIVEP1, PAG1, CSTB, ZBP1, USP15, TOR1AIP2, ISG20, SNX5, CKLF, RAB8B, AKIRIN1, LAP3, BUD23, CTCF, NRP2, CD4, APRT, BCL11B, GRN, SLC71A1, NDUFA13, RALGPS2, EIF2AK2, UBE2H, ERN1, RCC2, CYRIB, ADI1, RPS3A, DNAJC3, CRIP1, USP34, ELMO1, LHFPL2, LENG8, SEPTIN9, CNOT8, PPA1, LBR, PNRC1, ARHGAP26, MIDN, GLT1D1, UBAP1, MDFIC, MGAM, HLA-C, FOLR2, TMCC1, UTRN, TMEM258, RPL12, SPCS1, GNAI3, GTPBP1, UQCRQ, C1QA, SLC36A4, RPL10, FCGR3B, NDUFA3, HK2, PDIA6, ARHGEF7, RPS6KB1, LIN54, CUL3, RDX, CD53, SERINC1, SOD1, PRKDC, CA5B, MAPRE2, GK, CD2AP, PSMB2, BCL2A1, PCNX1, TUBB, SBF2, AKR1A1, CANX, AMPD3, TCP11L2, CDC42SE2, DDIT3, DAPK1, RBM5, SPP1, MAP3K2, SF3B5, SAMD8, SDC3, NUP98, N4BP2L2, RPL22, DHX9, EIF3D, FMNL1, RGL1, THBS1, SESN3
Column: 40364_2026_936_MOESM24_ESM.xlsx-巨噬CD163_negative_VS_CD163_posit-Unnamed_0; 40364_2026_936_MOESM24_ESM.xlsx-巨噬CD163_negative_VS_CD163_posit-gene

Paper: PMC13330286 (part 4 of 4)
